Paper: PMC12806471
Gene lists read by software from the paper's tables and supplementary files (Rummagene). Names were converted to human gene symbols, whatever the organism studied; row order is not kept.

Column: QUB2-12-141.nxml-TABLE_4-Rank
Genes (15): ADRA2A, ADRB1, CHRM4, CHRM5, DRD1, DRD2, DRD5, ESR1, HRH2, HRH4, HTR1A, HTR2B, HTR2C, HTR6, PPARG
